Source: Rummagene, which extracts columns of genes from supplementary tables. Genes are given as human symbols even where the study used another organism, and not in the table's order.

Genes (22): ANXA3, G0S2, MTCH2, FCER1G, NTAN1, GTF3A, S100A12, CD96, ATRAID, FUNDC2, S100B, POLE4, PSME1, TBC1D7, LCP1, BEX1, OSER1, CTSS, SNRPN, S100A10, HLA-DRA, S100A11
Column: jciinsight-10-195824-s184.pdf-3-Adjusted_P-value_0_1

Genes (11): NPAT, CPEB4, CNKSR3, PPP4R3A, GRHL1, IL7, XIAP, KLF11, SPEN, HINT3, CLASP1
Column: jciinsight-10-195824-s184.pdf-3-Unnamed_0

Paper: PMC12890503
